Paper: PMC11536182
Source: Rummagene, which extracts columns of genes from supplementary tables. Genes are given as human symbols even where the study used another organism, and not in the table's order.

Column: pnas.2407533121.sapp.pdf-15-W4_v_S4
Genes (6): MAPK1, MAPK3, MARK4, PRKCD, PRKG2, RAF1

Column: pnas.2407533121.sapp.pdf-15-SD4_v_S4
Genes (14): ACVR2B, CAMK1D, CSNK1A1, CSNK2A1, MAP2K3, MAP2K6, PRKACA, PRKACB, PRKCA, PRKCB, PRKCE, PRKCG, PRKG1, PRKG2

Column: pnas.2407533121.sapp.pdf-15-SD4_v_W4
Genes (15): ACVR2B, CAMK1D, CSNK2A1, GSK3A, MAP2K3, MAP2K6, MAPK1, MARK4, PRKACG, PRKCA, PRKCB, PRKCE, PRKG1, PRKG2, RAF1

Column: pnas.2407533121.sd01.xlsx-5a_-_All_SFARI_genes_used-Gene-Name
Genes (930): ABAT, ABCA10, ABCA13, ABCA7, ABCE1, ACE, ACHE, ACTB, ACTN4, ADA, ADCY3, ADCY5, ADK, ADNP, ADORA2A, ADORA3, ADRB2, ADSL, ADSS2, AFF2, AGAP1, AGAP2, AGBL4, AGMO, AGO1, AGO2, AGO3, AGO4, AGTR2, AHDC1, AHNAK, AKAP9, ALDH5A1, AMPD1, AMT, ANK2, ANK3, ANKRD11, ANKRD17, ANKS1B, ANP32A, ANXA1, AP2M1, AP2S1, APBA2, APBB1, APH1A, AR, ARF3, ARHGAP11B, ARHGAP32, ARHGAP5, ARHGEF10, ARHGEF9, ARID1B, ARID2, ARNT2, ARX, ASAP2, ASB14, ASH1L, ASMT, ASPM, ASTN2, ASXL3, ATP10A, ATP1A1, ATP1A3, ATP2B2, ATP6V0A2, ATRX, AUTS2, AVPR1A, AVPR1B, AZGP1, BAZ2B, BBS4, BCAS1, BCKDK, BCL11A, BICDL1, BICRA, BIRC6, BRAF, BRCA2, BRD4, BRSK2, BST1, BTAF1, BTRC, C15orf62, C4B, CA6, CACNA1A, CACNA1B, CACNA1C, CACNA1D, CACNA1E, CACNA1F, CACNA1G, CACNA1H, CACNA1I, CACNA2D1, CACNA2D3, CACNB2, CACNG2, CADM1, CADM2, CADPS, CADPS2, CAMK2A, CAMK4, CAMTA2, CAPN12, CAPRIN1, CARD11, CASK, CASKIN1, CASZ1, CC2D1A, CCDC88C, CCDC91, CCIN, CCNG1, CCSER1, CCT4, CD276, CD38, CD99L2, CDC42BPB, CDH10, CDH11, CDH13, CDH22, CDH8, CDH9, CDK16, CDKL5, CECR2, CELF2, CELF4, CELF6, CEP135, CEP290, CEP41, CGNL1, CHAMP1, CHD1, CHD2, CHD3, CHD7, CHD8, CHMP1A, CHRM3, CHRNA7, CHRNB3, CIB2, CIC, CLASP1, CLCN4, CLN8, CLTCL1, CMIP, CMPK2, CNGB3, CNKSR2, CNOT1, CNOT3, CNR1, CNTN3, CNTN4, CNTN5, CNTN6, CNTNAP2, CNTNAP3, CNTNAP4, CNTNAP5, COL28A1, CORO1A, CPEB4, CPSF7, CPT2, CPZ, CREBBP, CSDE1, CSMD1, CSNK1E, CSNK2A1, CTCF, CTNNA3, CTNNB1, CTNND2, CTTNBP2, CUL3, CUL7, CUX1, CUX2, CX3CR1, CYFIP1, CYLC2, CYP11B1, DAGLA, DAPP1, DCC, DDC, DDHD2, DDX3X, DDX53, DEAF1, DENR, DHCR7, DIP2A, DIP2C, DIPK2A, DISC1, DIXDC1, DLG1, DLG2, DLG4, DLGAP1, DLGAP2, DLGAP3, DLL1, DLX2, DLX3, DLX6, DMPK, DMWD, DMXL2, DNAH10, DNAH17, DNAH3, DNER, DNMT3A, DOCK1, DOCK4, DOCK8, DPP10, DPP3, DPP4, DPP6, DPYD, DPYSL2, DPYSL3, DRD1, DRD2, DRD3, DSCAM, DST, DUSP15, DVL3, DYDC1, DYDC2, DYNC1H1, DYRK1A, EBF3, ECPAS, EFR3A, EGR3, EHMT1, EIF3G, EIF4E, ELAVL2, ELAVL3, ELOVL2, ELP2, ELP4, EMSY, EN2, EP300, EP400, EPC2, EPHA1, EPHB2, EPPK1, ERBIN, ERG, ERMN, ESR2, ESRRB, ETFB, EXOC3, EXOC5, EXOC6, EXOC6B, EXT1, FABP5, FAM47A, FAN1, FAT1, FBN1, FBXO11, FBXO33, FBXO40, FCRL6, FEZF2, FGA, FGFR1, FHIT, FMR1, FOXG1, FOXP1, FOXP2, FRG1, FRK, G3BP2, GABBR2, GABRA4, GABRB2, GABRB3, GABRG3, GALNT10, GALNT13, GALNT14, GALNT8, GAS2, GBE1, GDA, GFAP, GGNBP2, GIGYF1, GIGYF2, GLIS1, GLO1, GLRA2, GNAI1, GNAS, GNB1L, GPC4, GPC6, GPD2, GPHN, GPR37, GPR85, GPX1, GRIA1, GRIA2, GRID1, GRID2, GRID2IP, GRIK2, GRIK3, GRIK4, GRIK5, GRIN1, GRIN2A, GRIN2B, GRIP1, GRK4, GRM5, GRM7, GSTM1, GTF2I, GUCY1A2, H2BC11, HDAC4, HDLBP, HECTD4, HECW2, HERC1, HIVEP2, HIVEP3, HLA-A, HLA-B, HLA-DPB1, HLA-DRB1, HLA-G, HMGN1, HNRNPD, HNRNPF, HNRNPH2, HNRNPK, HNRNPR, HNRNPU, HNRNPUL2, HOMER1, HRAS, HS3ST5, HSD11B1, HTR1B, HTR3A, HTR3C, HYDIN, ICA1, IL1R2, IL1RAPL1, IL1RAPL2, ILF2, IMMP2L, INPP1, INTS6, IQGAP3, IQSEC2, IRF2BPL, ITGB3, ITPR1, ITSN1, JARID2, JMJD1C, KANK1, KANSL1, KAT2B, KAT6A, KATNAL1, KATNAL2, KCNB1, KCNC1, KCND2, KCND3, KCNJ10, KCNJ15, KCNK7, KCNMA1, KCNQ2, KCNQ3, KCNS3, KCTD13, KDM1B, KDM2B, KDM3B, KDM4B, KDM4C, KDM5A, KDM5B, KDM5C, KDM6A, KDM6B, KHDRBS2, KIAA0232, KIAA1586, KIF13B, KIF14, KIF1A, KIF5C, KIRREL3, KLF16, KLHL20, KMT2A, KMT2C, KMT2E, KMT5B, KRR1, KRT26, LAMA1, LAMB1, LDB1, LEMD3, LEO1, LEP, LHX2, LILRB2, LIN7B, LMX1B, LRBA, LRFN2, LRFN5, LRP1, LRP2, LRRC1, LRRC4, LRRC4C, LZTR1, LZTS2, MACROD2, MAGEL2, MAOA, MAOB, MAP1A, MAP1B, MAP4K4, MAPK3, MARK1, MARK2, MBD1, MBD3, MBD4, MBD5, MBD6, MBOAT7, MCM4, MCM6, MCPH1, MDGA2, MECP2, MED12L, MED13, MED13L, MED23, MEF2C, MEGF10, MEGF11, MEIS2, MEMO1, MET, METTL26, MFRP, MIB1, MKX, MLANA, MNT, MRTFB, MSANTD2, MSL3, MSR1, MTF1, MTHFR, MTOR, MUC12, MUC4, MYCBP2, MYH10, MYH4, MYH9, MYO16, MYO1E, MYO5A, MYO5C, MYO9B, MYT1L, NAA15, NAALADL2, NACC1, NAV2, NAV3, NBEA, NCKAP1, NCKAP5, NCOA1, NCOR1, NDUFA5, NEGR1, NEO1, NEXMIF, NF1, NFE2L3, NFIA, NFIB, NINL, NIPA1, NIPA2, NIPBL, NLGN1, NLGN2, NLGN3, NLGN4X, NLGN4Y, NPAS2, NR1D1, NR2F1, NR3C2, NR4A2, NRCAM, NRP2, NRXN1, NRXN2, NRXN3, NSD1, NSD2, NSMCE3, NTNG1, NTRK1, NTRK3, NUAK1, NUDCD2, NUP133, NUP155, NXPH1, OFD1, OPHN1, OR1C1, OR2M4, OR2T10, OR52M1, OTUD7A, OTX1, OXT, OXTR, P2RX5, P4HA2, PACS1, PAFAH1B2, PAH, PAK2, PAPOLG, PARD3B, PATJ, PAX5, PBX1, PCCB, PCDH10, PCDH11X, PCDH15, PCDH19, PCDH9, PCDHA1, PCDHA10, PCDHA11, PCDHA12, PCDHA13, PCDHA2, PCDHA3, PCDHA4, PCDHA5, PCDHA6, PCDHA7, PCDHA8, PCDHA9, PCDHAC1, PCDHAC2, PCLO, PCM1, PDCD1, PDE1C, PDK2, PER1, PER2, PEX7, PHB1, PHF12, PHF2, PHF21A, PHF3, PHF7, PHIP, PHRF1, PIK3CG, PITX1, PLAUR, PLCB1, PLCD4, PLN, PLXNA3, PLXNA4, PLXNB1, PNPLA7, POGZ, POLA2, POMGNT1, POMT1, PON1, POT1, PPFIA1, PPM1D, PPP1R1B, PPP1R9B, PPP2R1B, PPP2R5D, PPP5C, PREX1, PRICKLE1, PRICKLE2, PRKAR1B, PRKCA, PRKCB, PRKD2, PRKDC, PRKN, PRODH, PRPF39, PRR12, PRR14L, PRUNE2, PSD3, PSMD11, PSMD12, PSMD6, PTBP2, PTCHD1, PTEN, PTGS2, PTK7, PTPN11, PTPRB, PTPRC, PTPRT, PXDN, PYHIN1, QRICH1, RAB11FIP5, RAB2A, RAB39B, RAB43, RAD21L1, RAI1, RALGAPB, RANBP17, RAPGEF4, RASSF5, RBBP5, RBFOX1, RBM27, REEP3, RELN, RERE, RFX3, RGS7, RHOXF1, RIMS1, RIMS3, RIT2, RNF135, RNF25, RNF38, ROBO2, RORB, RPL10, RPS6KA2, RPS6KA3, RUNX1T1, SAE1, SAMD11, SASH1, SATB1, SATB2, SBF1, SCAF1, SCAF4, SCFD2, SCN1A, SCN2A, SCN4A, SCN8A, SCN9A, SCP2, SDC2, SEMA5A, SERPINE1, SET, SETBP1, SETD1A, SETD1B, SETD2, SETD5, SETDB1, SETDB2, SEZ6L2, SF3B1, SGSM3, SH3RF3, SHANK1, SHANK2, SHANK3, SHOX, SIN3A, SIN3B, SKI, SLC12A5, SLC1A1, SLC22A15, SLC22A9, SLC24A2, SLC25A12, SLC25A27, SLC25A39, SLC27A4, SLC29A4, SLC35B1, SLC35G1, SLC38A10, SLC4A10, SLC6A1, SLC6A3, SLC6A4, SLC6A8, SLC7A3, SLC7A5, SLC7A7, SLC9A6, SLC9A9, SLCO1B3, SLITRK5, SMAD4, SMARCA2, SMARCA4, SMARCC2, SMC3, SMG6, SMURF1, SNAP25, SND1, SNTG2, SNX5, SOD1, SON, SORCS3, SOS2, SOX5, SPARCL1, SPAST, SPEN, SPP2, SPRY2, SPTBN1, SRCAP, SRGAP3, SRPRA, SRRM2, SRSF11, SSRP1, ST7, ST8SIA2, STK39, STX1A, STXBP1, STXBP5, STYK1, SUPT16H, SYAP1, SYN1, SYN2, SYNCRIP, SYNE1, SYNGAP1, SYNJ1, SYT17, TAF1C, TAF4, TAF6, TANC2, TAOK1, TAOK2, TBC1D31, TBC1D5, TBCEL, TBCK, TBL1X, TBL1XR1, TBR1, TCF20, TCF4, TCF7L2, TDO2, TECTA, TEK, TERB2, TERF2, TET2, THBS1, THRA, TLE3, TLK2, TM4SF19, TM9SF4, TMEM39B, TMLHE, TNRC6B, TNRC6C, TOP2B, TOP3B, TPO, TRAF7, TRAPPC9, TRIM23, TRIM33, TRIO, TRIP12, TRPC6, TRPM1, TRRAP, TSC1, TSC2, TSHZ1, TSHZ3, TSLIG3C, TSPAN17, TSPAN4, TSPAN7, TSPOAP1, TTN, TUBGCP5, UBAP2L, UBE2H, UBE3A, UBE3C, UBN2, UBR1, UBR5, UIMC1, UNC13A, UNC79, UNC80, UPF2, UPF3B, USH2A, USP15, USP45, USP7, USP9X, USP9Y, VASH1, VDR, VEZF1, VIL1, VPS13B, VSIG4, WAC, WDFY3, WDFY4, WNK3, WNT1, WWOX, XPO1, YEATS2, YTHDC2, YWHAE, YY1, ZBTB16, ZBTB20, ZBTB21, ZC3H11A, ZC3H4, ZFYVE26, ZMIZ1, ZMYM2, ZMYND11, ZMYND8, ZNF18, ZNF292, ZNF385B, ZNF462, ZNF517, ZNF548, ZNF559, ZNF626, ZNF711, ZNF713, ZNF774, ZNF804A, ZNF827, ZWILCH
